Gene lists read by software from the paper's tables and supplementary files (Rummagene). Names were converted to human gene symbols, whatever the organism studied; row order is not kept.

Genes (5): GIMAP6, UTRN, POLR1D, CAMK1D, PDE11A
Column: v1.xml-Table_2-Gene

Paper: PMC3989385
